Paper: PMC12065858
Gene lists read by software from the paper's tables and supplementary files (Rummagene). Names were converted to human gene symbols, whatever the organism studied; row order is not kept.

Column: 41698_2025_Article_932.nxml-Table_1-Gene
Genes (28): AGAP2 ANKRD33B ANKRD44 ANXA2R ARHGAP45 ATP2A3 BTBD17 CARMIL2 CD37 EHBP1L1 FCHO1 FERMT3 GPR84 GREB1 HS3ST3B1 IFFO1 IL17REL LYL1 PLCB2 PRDM8 RASAL3 RIN3 S1PR4 SIPA1 SLC29A4 SPN TBC1D10C TRPM2
